Paper: PMC10719347
Source: Rummagene, which extracts columns of genes from supplementary tables. Genes are given as human symbols even where the study used another organism, and not in the table's order.

Column: 41467_2023_44118_MOESM6_ESM.xlsx-Sheet1-Unnamed_2
Caption: selenium is guaranteed by its six stable isotopes with distinctive distribution (74Se, 0.89%; 76Se, 9.**3**)  Supplementary Data 3
Genes (568): ABCA2, ABCB6, ACP2, ADAM10, ADAM17, ADAM22, ADAM9, ADGRE2, ADGRG1, ADGRG6, ADGRL2, AGA, AGRN, ALCAM, ALPL, AMIGO2, ANO6, ANPEP, ANTXR1, APMAP, ARHGAP42, ARSB, ASAH1, ASPH, ATF6, ATF6B, ATG9A, ATL3, ATP1A2, ATP1B1, ATP1B3, ATP5F1C, ATP6AP1, ATP6V0A2, ATP6V0E1, ATP6V0E2, ATP7A, ATRN, AXL, B3GALT6, BCAM, BGN, BMP1, BPNT2, BSCL2, BSG, BST2, BTD, C16orf95, C1RL, C3, C4BPB, C5orf34, CACHD1, CACNA1D, CACNA2D1, CALR, CALU, CANT1, CD109, CD151, CD164, CD276, CD36, CD44, CD46, CD47, CD55, CD58, CD59, CD63, CD68, CD70, CD9, CD96, CDC50A, CDCP1, CDH13, CDH2, CELSR1, CELSR2, CEMIP2, CERS2, CERS6, CFAP251, CFH, CGA, CHPF2, CHST12, CHSY1, CHSY3, CLDN34, CLDND1, CLMP, CLN5, CLPTM1, CLPTM1L, CLU, CNNM4, CNPY3, CNTNAP1, CNTNAP5, COL12A1, COL14A1, COL18A1, COL1A1, COL2A1, COL3A1, COL4A4, COL5A1, COL6A6, COL7A1, COLGALT1, CORO2A, CPA4, CPD, CPE, CPM, CREB3L2, CREG1, CRELD1, CRELD2, CRIM1, CRTAP, CSF1, CSPG4, CTSA, CTSB, CTSC, CTSD, CTSF, CTSL, CTSZ, CUX1, CXADR, CXorf58, CYB5R4, DAG1, DCBLD1, DCN, DDX1, DENND5B, DGCR2, DNA2, DNASE2, DPP7, DPY19L3, DPY19L4, DSC2, DSC3, DSE, DSEL, DSG2, ECE1, ECPAS, EDEM1, EDEM3, EDIL3, EDNRA, EFNA1, EFNA4, EFNA5, EFNB2, EGFR, EHF, EIF2AK3, EIF4B, EMB, EMC1, EMC10, EMP3, EOGT, EPHA5, EPHB4, ERBB2, ERCC6L2, ERGIC2, ERI2, ERLEC1, ERMP1, ERO1A, EXT1, F2R, F3, FAM177B, FAM20B, FAM234A, FAM234B, FAP, FAS, FAT1, FAT4, FBLN1, FBLN5, FBN1, FBN2, FGFRL1, FHIT, FKBP10, FKBP14, FKBP7, FKBP9, FN1, FOLR1, FOXRED2, FRAS1, FRRS1, FSTL1, FSTL3, FUCA2, GAA, GALNS, GALNT1, GALNT10, GAS6, GBA1, GDE1, GGCX, GGH, GGT7, GINM1, GLA, GLB1, GLG1, GLMP, GLT8D2, GNPTG, GNS, GOLIM4, GOLM1, GOLM2, GPC1, GPRC6A, GRIN2A, GRN, GUSB, GXYLT1, HEG1, HEXA, HEXB, HFE, HIRA, HLA-C, HMGCR, HPSE, HPX, HS2ST1, HS6ST2, HSP90B1, HSPA13, HSPA14, HSPG2, HYOU1, ICAM1, ICAM5, IDS, IFI30, IGF1R, IGF2R, IGFBP3, IGSF10, IGSF3, IGSF8, IKBIP, IL11RA, IL6ST, ITCH, ITFG1, ITGA1, ITGA11, ITGA2, ITGA3, ITGA5, ITGA6, ITGA8, ITGAV, ITGB1, ITGB3, ITGB4, ITGB5, ITGB8, ITPR1, ITPR2, ITPR3, ITPRIP, JMJD8, KAT6B, KIAA0319L, KIAA1549, KIRREL1, L1CAM, LAMA4, LAMA5, LAMB1, LAMB2, LAMC1, LAMP1, LAMP2, LDLR, LEMD2, LEMD3, LGALS3BP, LGMN, LGR4, LIPA, LMAN2, LMAN2L, LMBRD1, LMF2, LNPEP, LOX, LPL, LRIG1, LRP1, LRP10, LRP11, LRP8, LRPAP1, LRRC8A, LTBP3, LTBR, LUM, LY6K, M6PR, MAGT1, MAN2B1, MAN2B2, MBTPS1, MCAM, MCOLN1, MEGF8, MET, MIA3, MICA, MICB, MINPP1, MPL, MPZL1, MRC2, MRPL44, MSLN, MUC16, MUC19, MYORG, NAGA, NAGLU, NBL1, NCEH1, NCLN, NCSTN, NEB, NECTIN3, NEGR1, NEMP1, NEU1, NLRP7, NOTCH1, NOTCH2, NPC1, NPTN, NPTX1, NRP1, NT5E, NUP210, OGFOD3, OLFM1, OR14C36, OSMR, OSTM1, P3H1, P3H4, P4HA1, P4HA2, P4HA3, P4HTM, PAPPA, PBXIP1, PCDH7, PCSK9, PCYOX1, PFN4, PGAP3, PHF21A, PIEZO1, PIEZO2, PIGN, PIGS, PIGT, PKD2, PLA2G15, PLAUR, PLBD2, PLD3, PLOD1, PLOD2, PLOD3, PLXDC2, PLXNA1, PLXNB2, PLXND1, PODXL, PODXL2, POFUT1, POFUT4, POGLUT1, POGLUT2, POGLUT3, POMGNT2, POMK, POMT1, POMT2, PON2, PPIB, PPIC, PPT1, PPT2, PRCP, PRDM6, PRKCSH, PRSS21, PSAP, PTDSS2, PTGFRN, PTGS1, PTGS2, PTK7, PTPRF, PTPRJ, PTPRK, PTPRM, PTPRS, PTTG1IP, PVR, PXDN, QSOX2, RAET1E, RCN1, RCN3, RNASET2, ROBO1, ROR2, RORC, RPN1, RPN2, SCAP, SCARA3, SCARB2, SEL1L, SEL1L3, SEMA3B, SEMA3C, SEMA4B, SEMA4C, SERPINE2, SERPINH1, SGCB, SGCE, SGSH, SHISA6, SIL1, SIRPA, SLC12A4, SLC12A6, SLC1A5, SLC22A5, SLC29A1, SLC36A4, SLC39A10, SLC39A14, SLC39A6, SLC3A2, SLC43A3, SLC44A1, SLC44A2, SLC52A2, SLC6A15, SLC9A2, SMOC1, SORL1, SORT1, SPEN, SPPL2A, SSR1, SSR2, ST3GAL1, STIM1, STS, STT3A, STT3B, SULF1, SULF2, SUMF1, SUMF2, SUN1, SUN2, SUSD1, SUSD2, SYPL1, TACSTD2, TCEA3, TCTN2, TENM2, TENM3, TFPI, TFRC, TGFB1, TGFB2, THBS1, THBS3, THY1, TIMP1, TINAGL1, TIPARP, TM2D1, TM2D3, TM9SF3, TMED4, TMED9, TMEM106C, TMEM131, TMEM132A, TMEM181, TMEM231, TMEM245, TMEM248, TMEM259, TMEM87A, TMEM87B, TMEM9, TMX3, TNC, TNFRSF1A, TOR1AIP1, TOR1AIP2, TOR1B, TOR2A, TOR3A, TOR4A, TPBG, TPP1, TPX2, TSPAN3, TSPAN6, TTC17, TTYH3, TUSC3, TWSG1, TXNDC11, TXNDC15, TXNDC16, UBASH3A, UGGT1, UGGT2, UGT8, VASN, VPS13C, VTN, WFS1, WNT5A, YBX1, ZDBF2, ZEB1, ZFYVE26, ZNF106, ZNF117, ZNF141, ZNF233, ZNF318

Column: 41467_2023_44118_MOESM4_ESM.xlsx-pGlyco_Control-Genes
Caption: as stable isotope labeling by/with amino acids in cell culture (SILAC)40 and isotope-targeted glycoproteomics (IsoTaG)4**1**  Supplementary Data 1
Genes (363): ABCA2, ACP2, ADAM10, ADAM17, ADAM9, ADGRG1, ADGRG6, ADGRL2, AGRN, ALCAM, AMIGO2, ANO6, ANPEP, ANTXR1, APMAP, ASAH1, ASPH, ATF6, ATF6B, ATP1B1, ATP1B3, ATP6AP1, ATP6V0A2, ATP6V0E1, ATP6V0E2, ATP7A, ATRN, AXL, B3GALT6, BCAM, BGN, BPNT2, BSCL2, BSG, BST2, BTD, C3, C5orf34, CACNA2D1, CALU, CD109, CD151, CD164, CD276, CD44, CD46, CD47, CD55, CD59, CD63, CD68, CDC50A, CDCP1, CDH13, CDH2, CEMIP2, CERS2, CERS6, CGA, CHST12, CHSY1, CHSY3, CLDND1, CLMP, CLN5, CLPTM1, CLPTM1L, CLU, CNTNAP1, COL12A1, COL14A1, COL18A1, COL1A1, COL2A1, COL3A1, COL5A1, COL7A1, COLGALT1, CPA4, CPD, CREG1, CRELD2, CRTAP, CTSA, CTSB, CTSC, CTSL, CTSZ, CXADR, DCBLD1, DDX1, DENND5B, DNA2, DPP7, DPY19L4, DSG2, ECE1, EDEM3, EDNRA, EFNA5, EGFR, EIF4B, EMB, EMC1, EOGT, ERBB2, ERI2, ERO1A, F2R, F3, FAP, FAS, FAT1, FAT4, FBLN1, FBN1, FBN2, FKBP10, FKBP7, FKBP9, FN1, FOLR1, FOXRED2, FRAS1, FRRS1, FSTL1, FUCA2, GALNS, GALNT1, GBA1, GGCX, GGH, GGT7, GLA, GLG1, GLMP, GNS, GOLIM4, GOLM1, GPC1, GPRC6A, GRN, GUSB, GXYLT1, HEXA, HIRA, HLA-C, HPSE, HS2ST1, HSP90B1, HSPA13, HSPG2, HYOU1, IDS, IFI30, IGF1R, IGF2R, IGSF10, IGSF3, IKBIP, IL6ST, ITGA1, ITGA11, ITGA2, ITGA3, ITGA5, ITGA6, ITGAV, ITGB1, ITGB5, ITGB8, ITPR1, ITPR3, ITPRIP, JMJD8, KIAA0319L, KIRREL1, L1CAM, LAMA4, LAMA5, LAMB1, LAMC1, LAMP1, LAMP2, LEMD2, LGALS3BP, LGMN, LIPA, LMAN2, LMF2, LNPEP, LOX, LPL, LRP1, LUM, LY6K, M6PR, MAGT1, MAN2B1, MCAM, MCOLN1, MEGF8, MET, MIA3, MICA, MINPP1, MPL, MPZL1, MRC2, MSLN, MYORG, NAGA, NAGLU, NCEH1, NCLN, NCSTN, NEGR1, NEMP1, NEU1, NLRP7, NOTCH2, NPC1, NPTN, NRP1, NT5E, NUP210, OGFOD3, OSMR, P3H1, P3H4, P4HA1, P4HA2, P4HTM, PBXIP1, PCDH7, PCSK9, PCYOX1, PIEZO2, PIGS, PIGT, PLAUR, PLBD2, PLD3, PLOD1, PLOD2, PLOD3, PLXNB2, PLXND1, PODXL, PODXL2, POFUT1, POFUT4, POGLUT1, POGLUT2, POGLUT3, POMT1, PON2, PPIC, PPT1, PPT2, PRCP, PRDM6, PRKCSH, PRSS21, PSAP, PTGFRN, PTK7, PTPRF, PTPRJ, PTPRK, PTTG1IP, PVR, PXDN, QSOX2, RCN1, ROBO1, RPN1, RPN2, SCAP, SCARA3, SCARB2, SEL1L, SEL1L3, SEMA3C, SEMA4B, SGCE, SHISA6, SIL1, SIRPA, SLC12A4, SLC12A6, SLC39A14, SLC39A6, SLC3A2, SLC44A1, SLC44A2, SORL1, SORT1, SPPL2A, SSR1, SSR2, STIM1, STS, STT3A, STT3B, SULF2, SUMF1, SUMF2, SUN1, SUN2, SUSD2, SYPL1, TACSTD2, TCEA3, TENM2, TENM3, TFRC, TGFB1, TGFB2, THBS1, THBS3, THY1, TIMP1, TIPARP, TM2D1, TM2D3, TM9SF3, TMED4, TMED9, TMEM106C, TMEM131, TMEM181, TMEM245, TMEM259, TMEM87A, TMEM9, TMX3, TNFRSF1A, TOR1AIP2, TOR1B, TOR4A, TPBG, TPP1, TPX2, TSPAN3, TSPAN6, TTC17, TTYH3, TUSC3, TWSG1, TXNDC11, TXNDC15, TXNDC16, UBASH3A, UGGT2, UGT8, VASN, VTN, WFS1, WNT5A, ZFYVE26, ZNF141, ZNF233

Column: 41467_2023_44118_MOESM4_ESM.xlsx-pGlyco_ManNSe-Genes
Caption: as stable isotope labeling by/with amino acids in cell culture (SILAC)40 and isotope-targeted glycoproteomics (IsoTaG)4**1**  Supplementary Data 1
Genes (374): ABCA2, ACP2, ADAM10, ADAM17, ADAM9, ADGRG1, ADGRG6, ADGRL2, AGA, AGRN, ALCAM, ANO6, ANPEP, ANTXR1, APMAP, ARSB, ASAH1, ASPH, ATL3, ATP1B1, ATP1B3, ATP6AP1, ATP6V0E1, AXL, BGN, BSCL2, BSG, BST2, BTD, C1RL, C3, C4BPB, CACNA1D, CACNA2D1, CALU, CD109, CD151, CD164, CD276, CD36, CD44, CD46, CD47, CD55, CD58, CD59, CD63, CD9, CDC50A, CDCP1, CDH13, CDH2, CELSR1, CEMIP2, CERS2, CERS6, CFAP251, CFH, CGA, CHSY3, CLDND1, CLMP, CLN5, CLPTM1, CLPTM1L, CLU, CNPY3, CNTNAP1, COL12A1, COL14A1, COL1A1, COL2A1, COL3A1, COL4A4, COL5A1, COL7A1, COLGALT1, CPA4, CPD, CREB3L2, CREG1, CRELD2, CRTAP, CSF1, CTSA, CTSC, CTSL, CTSZ, CXADR, DCN, DDX1, DPP7, DPY19L4, DSG2, ECE1, EDEM3, EFNA5, EGFR, EMC1, EMP3, EOGT, ERBB2, ERLEC1, ERMP1, ERO1A, F2R, F3, FAM234B, FAP, FAS, FAT1, FAT4, FBLN1, FBN1, FBN2, FHIT, FKBP10, FKBP7, FKBP9, FN1, FOLR1, FOXRED2, FRAS1, FSTL1, FUCA2, GALNS, GALNT1, GAS6, GBA1, GGCX, GGH, GGT7, GLA, GLB1, GLG1, GLMP, GNPTG, GNS, GOLIM4, GOLM2, GPC1, GRIN2A, GRN, GUSB, GXYLT1, HEXA, HEXB, HLA-C, HPSE, HS2ST1, HSP90B1, HSPA13, HSPA14, HSPG2, HYOU1, IDS, IFI30, IGF1R, IGF2R, IGSF10, IGSF3, IGSF8, IKBIP, IL6ST, ITGA1, ITGA11, ITGA2, ITGA3, ITGA5, ITGA6, ITGA8, ITGAV, ITGB1, ITGB4, ITGB5, ITGB8, ITPR1, ITPR2, ITPR3, ITPRIP, JMJD8, KIAA0319L, KIAA1549, KIRREL1, L1CAM, LAMA4, LAMA5, LAMB1, LAMB2, LAMC1, LAMP1, LAMP2, LDLR, LEMD3, LGALS3BP, LGMN, LIPA, LMAN2, LMAN2L, LMF2, LNPEP, LOX, LPL, LRP1, LRPAP1, LTBP3, LTBR, LUM, LY6K, M6PR, MAGT1, MAN2B1, MCAM, MCOLN1, MEGF8, MET, MIA3, MICA, MINPP1, MPZL1, MRC2, MSLN, MUC16, MYORG, NAGA, NBL1, NCEH1, NCLN, NCSTN, NECTIN3, NEGR1, NEMP1, NEU1, NOTCH2, NPC1, NPTN, NRP1, NT5E, NUP210, OR14C36, OSMR, OSTM1, P3H1, P3H4, P4HA1, P4HA2, P4HTM, PBXIP1, PCYOX1, PIEZO1, PIEZO2, PIGS, PIGT, PLAUR, PLBD2, PLD3, PLOD1, PLOD2, PLOD3, PLXDC2, PLXNB2, PODXL, PODXL2, POFUT1, POFUT4, POGLUT1, POGLUT2, POGLUT3, POMK, POMT1, POMT2, PON2, PPIC, PPT1, PPT2, PRCP, PRKCSH, PRSS21, PSAP, PTGFRN, PTGS1, PTK7, PTPRF, PTPRJ, PTPRK, PTPRS, PTTG1IP, PVR, PXDN, QSOX2, RCN1, ROBO1, RORC, RPN1, SCARA3, SCARB2, SEL1L, SEL1L3, SEMA3C, SEMA4B, SERPINE2, SERPINH1, SGCB, SHISA6, SIL1, SLC12A4, SLC39A14, SLC39A6, SLC3A2, SLC43A3, SLC44A1, SLC44A2, SMOC1, SORT1, SPEN, SPPL2A, SSR1, SSR2, ST3GAL1, STIM1, STS, STT3A, STT3B, SULF2, SUMF2, SUN1, SUN2, SUSD2, SYPL1, TACSTD2, TCEA3, TFRC, TGFB1, TGFB2, THBS1, THBS3, THY1, TIMP1, TM2D3, TM9SF3, TMED9, TMEM131, TMEM132A, TMEM181, TMEM231, TMEM245, TMEM248, TMEM259, TMEM87A, TMEM9, TMX3, TOR1AIP1, TOR1AIP2, TOR1B, TOR2A, TPBG, TPX2, TSPAN3, TTC17, TTYH3, TUSC3, TWSG1, TXNDC15, UBASH3A, UGGT1, UGGT2, UGT8, VASN, VTN, WFS1, WNT5A, ZFYVE26, ZNF117, ZNF141

Column: 41467_2023_44118_MOESM4_ESM.xlsx-pGlyco_SiaNSe-Genes
Caption: as stable isotope labeling by/with amino acids in cell culture (SILAC)40 and isotope-targeted glycoproteomics (IsoTaG)4**1**  Supplementary Data 1
Genes (425): ABCA2, ACP2, ADAM10, ADAM17, ADAM9, ADGRE2, ADGRG1, ADGRG6, ADGRL2, AGA, AGRN, ALCAM, ALPL, ANO6, ANPEP, ANTXR1, APMAP, ARSB, ASAH1, ASPH, ATF6, ATF6B, ATG9A, ATP1A2, ATP1B1, ATP1B3, ATP6AP1, ATP6V0A2, ATP6V0E1, ATRN, AXL, BCAM, BGN, BSCL2, BSG, BST2, BTD, C16orf95, C1RL, C3, C4BPB, CACHD1, CACNA1D, CACNA2D1, CALU, CANT1, CD109, CD151, CD276, CD36, CD44, CD46, CD47, CD55, CD58, CD59, CD63, CD68, CD9, CDC50A, CDCP1, CDH13, CDH2, CEMIP2, CERS2, CERS6, CFH, CGA, CHPF2, CHSY3, CLDN34, CLDND1, CLMP, CLN5, CLPTM1, CLPTM1L, CLU, CNNM4, CNPY3, CNTNAP1, CNTNAP5, COL12A1, COL14A1, COL1A1, COL2A1, COL3A1, COL5A1, COL7A1, COLGALT1, CORO2A, CPA4, CPD, CPM, CREG1, CRELD1, CRELD2, CRTAP, CTSA, CTSB, CTSC, CTSL, CTSZ, CXADR, DAG1, DCBLD1, DCN, DDX1, DENND5B, DNASE2, DPP7, DPY19L3, DPY19L4, DSE, DSG2, ECE1, EDIL3, EFNA5, EGFR, EHF, EMB, EMC1, EMC10, EMP3, EOGT, EPHA5, ERGIC2, ERMP1, ERO1A, F2R, F3, FAM234B, FAP, FAS, FAT1, FAT4, FBLN1, FBLN5, FBN1, FBN2, FGFRL1, FKBP10, FKBP14, FKBP7, FKBP9, FN1, FOLR1, FOXRED2, FRAS1, FSTL1, FSTL3, FUCA2, GALNS, GALNT1, GAS6, GBA1, GGCX, GGH, GGT7, GLA, GLB1, GLG1, GLMP, GNPTG, GNS, GOLIM4, GOLM2, GPC1, GRN, GUSB, GXYLT1, HEG1, HEXA, HFE, HLA-C, HMGCR, HPSE, HPX, HS2ST1, HSP90B1, HSPA13, HSPG2, HYOU1, ICAM5, IDS, IFI30, IGF1R, IGF2R, IGSF10, IGSF3, IGSF8, IKBIP, IL11RA, IL6ST, ITFG1, ITGA1, ITGA11, ITGA2, ITGA3, ITGA5, ITGA6, ITGAV, ITGB1, ITGB4, ITGB5, ITGB8, ITPR1, ITPR3, ITPRIP, JMJD8, KIAA0319L, KIRREL1, L1CAM, LAMA4, LAMA5, LAMB1, LAMB2, LAMC1, LAMP1, LAMP2, LDLR, LGALS3BP, LGMN, LIPA, LMAN2, LMF2, LNPEP, LOX, LPL, LRP1, LRP11, LRP8, LRPAP1, LTBP3, LTBR, LUM, LY6K, M6PR, MAGT1, MAN2B1, MBTPS1, MCAM, MCOLN1, MEGF8, MET, MIA3, MICA, MICB, MINPP1, MPZL1, MRC2, MRPL44, MSLN, MYORG, NAGA, NAGLU, NCEH1, NCLN, NCSTN, NEB, NEGR1, NEMP1, NEU1, NOTCH2, NPC1, NPTN, NRP1, NT5E, NUP210, OSMR, OSTM1, P3H1, P3H4, P4HA1, P4HA2, P4HA3, PAPPA, PBXIP1, PCDH7, PCSK9, PCYOX1, PHF21A, PIEZO1, PIEZO2, PIGN, PIGS, PIGT, PKD2, PLAUR, PLBD2, PLD3, PLOD1, PLOD2, PLOD3, PLXDC2, PLXNB2, PLXND1, PODXL, POFUT1, POFUT4, POGLUT1, POGLUT2, POGLUT3, POMK, POMT1, POMT2, PON2, PPIC, PPT1, PPT2, PRCP, PRKCSH, PRSS21, PSAP, PTDSS2, PTGFRN, PTGS1, PTGS2, PTK7, PTPRF, PTPRJ, PTPRK, PTPRS, PTTG1IP, PVR, PXDN, QSOX2, RCN1, RCN3, RNASET2, ROBO1, ROR2, RPN1, SCAP, SCARA3, SCARB2, SEL1L, SEL1L3, SEMA3B, SEMA3C, SEMA4B, SEMA4C, SERPINH1, SGCB, SGCE, SIL1, SIRPA, SLC12A6, SLC22A5, SLC39A10, SLC39A14, SLC39A6, SLC3A2, SLC43A3, SLC44A1, SLC44A2, SLC52A2, SLC6A15, SLC9A2, SORL1, SORT1, SPEN, SPPL2A, SSR1, SSR2, ST3GAL1, STIM1, STS, STT3A, STT3B, SULF1, SULF2, SUMF2, SUN1, SUN2, SUSD1, SYPL1, TACSTD2, TCEA3, TENM3, TFRC, TGFB1, TGFB2, THBS1, THBS3, THY1, TIMP1, TM2D1, TM2D3, TM9SF3, TMED4, TMED9, TMEM106C, TMEM131, TMEM181, TMEM245, TMEM248, TMEM259, TMEM87A, TMEM87B, TMEM9, TMX3, TNC, TNFRSF1A, TOR1AIP1, TOR1AIP2, TOR1B, TOR2A, TOR4A, TPBG, TPX2, TSPAN3, TTC17, TTYH3, TWSG1, TXNDC15, UBASH3A, UGGT1, UGGT2, VASN, VPS13C, VTN, WFS1, WNT5A, ZFYVE26, ZNF141

Column: 41467_2023_44118_MOESM4_ESM.xlsx-pGlyco_9AzSiaNSe-Genes
Caption: as stable isotope labeling by/with amino acids in cell culture (SILAC)40 and isotope-targeted glycoproteomics (IsoTaG)4**1**  Supplementary Data 1
Genes (427): ABCA2, ABCB6, ACP2, ADAM10, ADAM17, ADAM22, ADAM9, ADGRE2, ADGRG1, ADGRG6, ADGRL2, AGA, AGRN, ALCAM, ALPL, ANO6, ANPEP, ANTXR1, APMAP, ARSB, ASAH1, ASPH, ATF6, ATF6B, ATG9A, ATP1B1, ATP1B3, ATP6AP1, ATP6V0A2, ATP6V0E1, ATRN, AXL, B3GALT6, BCAM, BGN, BMP1, BPNT2, BSCL2, BSG, BST2, BTD, C3, CACNA2D1, CALU, CANT1, CD109, CD151, CD164, CD276, CD44, CD46, CD47, CD55, CD58, CD59, CD63, CD68, CD70, CD9, CD96, CDC50A, CDCP1, CDH13, CDH2, CEMIP2, CERS2, CERS6, CFH, CGA, CHPF2, CHST12, CHSY1, CHSY3, CLDND1, CLMP, CLN5, CLPTM1, CLPTM1L, CLU, CNNM4, CNPY3, CNTNAP1, COL12A1, COL14A1, COL1A1, COL2A1, COL3A1, COL5A1, COL7A1, COLGALT1, CPA4, CPD, CPE, CPM, CREG1, CRELD1, CRELD2, CRIM1, CRTAP, CSF1, CTSA, CTSB, CTSC, CTSF, CTSL, CTSZ, CUX1, CXADR, DAG1, DCBLD1, DCN, DDX1, DENND5B, DNASE2, DPP7, DPY19L4, DSC3, DSEL, DSG2, ECE1, ECPAS, EDEM1, EDEM3, EDNRA, EFNA1, EFNA4, EFNA5, EFNB2, EGFR, EIF2AK3, EIF4B, EMB, EMC1, EMP3, EOGT, EPHA5, EPHB4, ERBB2, ERGIC2, ERMP1, ERO1A, EXT1, F2R, F3, FAM177B, FAM20B, FAM234B, FAP, FAS, FAT1, FAT4, FBLN1, FBN1, FBN2, FKBP10, FKBP14, FKBP7, FKBP9, FN1, FOLR1, FOXRED2, FRAS1, FSTL1, FUCA2, GAA, GALNS, GALNT1, GAS6, GBA1, GDE1, GGCX, GGH, GGT7, GLA, GLB1, GLG1, GLMP, GNPTG, GNS, GOLM1, GPC1, GRN, GUSB, GXYLT1, HEXA, HFE, HLA-C, HPSE, HPX, HS2ST1, HS6ST2, HSP90B1, HSPA13, HSPG2, HYOU1, ICAM1, IFI30, IGF1R, IGF2R, IGSF10, IGSF3, IGSF8, IKBIP, IL6ST, ITGA1, ITGA11, ITGA2, ITGA3, ITGA5, ITGA6, ITGAV, ITGB1, ITGB5, ITPR1, ITPR2, ITPR3, ITPRIP, JMJD8, KIAA0319L, L1CAM, LAMA4, LAMA5, LAMB1, LAMB2, LAMC1, LAMP1, LAMP2, LEMD3, LGALS3BP, LGMN, LIPA, LMAN2, LMAN2L, LMF2, LNPEP, LOX, LPL, LRP1, LRP10, LRP8, LRPAP1, LRRC8A, LTBR, LUM, LY6K, M6PR, MAGT1, MAN2B1, MBTPS1, MCAM, MCOLN1, MEGF8, MET, MIA3, MICA, MINPP1, MPZL1, MRC2, MSLN, MUC16, MYORG, NAGA, NAGLU, NBL1, NCEH1, NCLN, NCSTN, NEB, NEGR1, NEMP1, NEU1, NOTCH1, NOTCH2, NPC1, NPTN, NRP1, NT5E, NUP210, OGFOD3, OSMR, OSTM1, P3H1, P3H4, P4HA1, P4HA2, P4HTM, PAPPA, PBXIP1, PCDH7, PCSK9, PCYOX1, PIEZO1, PIEZO2, PIGN, PIGS, PIGT, PKD2, PLA2G15, PLAUR, PLBD2, PLD3, PLOD1, PLOD2, PLOD3, PLXDC2, PLXNB2, PODXL, PODXL2, POFUT1, POFUT4, POGLUT1, POGLUT2, POGLUT3, POMK, POMT1, POMT2, PON2, PPIC, PPT1, PPT2, PRCP, PRKCSH, PRSS21, PSAP, PTGFRN, PTK7, PTPRF, PTPRJ, PTPRK, PTPRM, PTTG1IP, PVR, PXDN, RCN1, RNASET2, ROBO1, RPN1, RPN2, SCARA3, SCARB2, SEL1L, SEL1L3, SEMA3C, SEMA4B, SERPINE2, SGCB, SHISA6, SIL1, SIRPA, SLC12A4, SLC12A6, SLC1A5, SLC22A5, SLC29A1, SLC36A4, SLC39A10, SLC39A14, SLC39A6, SLC3A2, SLC43A3, SLC44A1, SLC44A2, SORL1, SORT1, SPPL2A, SSR1, SSR2, STIM1, STS, STT3A, STT3B, SULF2, SUMF2, SUN1, SUN2, SUSD2, SYPL1, TACSTD2, TCEA3, TENM2, TENM3, TFPI, TFRC, TGFB1, TGFB2, THBS1, THBS3, THY1, TIMP1, TM2D1, TM2D3, TM9SF3, TMED4, TMED9, TMEM106C, TMEM131, TMEM181, TMEM231, TMEM245, TMEM259, TMEM87A, TMEM87B, TMEM9, TMX3, TNFRSF1A, TOR1AIP1, TOR1AIP2, TOR1B, TOR3A, TOR4A, TPBG, TPX2, TSPAN3, TTC17, TTYH3, TUSC3, TXNDC15, TXNDC16, UBASH3A, UGGT2, UGT8, VASN, VTN, WNT5A, ZDBF2, ZEB1, ZNF318

Column: 41467_2023_44118_MOESM4_ESM.xlsx-pGlyco_1_6-Pr2ManNSe-Genes
Caption: as stable isotope labeling by/with amino acids in cell culture (SILAC)40 and isotope-targeted glycoproteomics (IsoTaG)4**1**  Supplementary Data 1
Genes (401): ABCA2, ACP2, ADAM10, ADAM17, ADAM9, ADGRG1, ADGRG6, ADGRL2, AGA, AGRN, ALCAM, ANO6, ANPEP, ANTXR1, APMAP, ARSB, ASAH1, ASPH, ATP1B1, ATP1B3, ATP5F1C, ATP6AP1, ATP6V0A2, ATP6V0E1, ATRN, AXL, BCAM, BGN, BMP1, BSCL2, BSG, BST2, BTD, C1RL, C3, CACNA1D, CACNA2D1, CALU, CANT1, CD109, CD151, CD164, CD44, CD46, CD47, CD55, CD58, CD59, CD63, CD68, CD9, CDC50A, CDCP1, CDH13, CDH2, CELSR2, CEMIP2, CERS2, CERS6, CFAP251, CFH, CGA, CHPF2, CHSY3, CLDND1, CLMP, CLN5, CLPTM1, CLPTM1L, CLU, CNPY3, CNTNAP1, COL12A1, COL14A1, COL1A1, COL2A1, COL3A1, COL5A1, COL7A1, COLGALT1, CPA4, CPD, CPE, CPM, CREB3L2, CREG1, CRELD2, CRTAP, CSPG4, CTSA, CTSB, CTSC, CTSL, CTSZ, CXADR, DCBLD1, DCN, DDX1, DENND5B, DGCR2, DPP7, DPY19L4, DSG2, ECE1, EDEM3, EFNA5, EGFR, EIF2AK3, EMB, EMC1, EMC10, EOGT, ERBB2, ERCC6L2, ERMP1, ERO1A, F2R, F3, FAM20B, FAM234B, FAP, FAS, FAT1, FAT4, FBLN1, FBN1, FBN2, FHIT, FKBP10, FKBP7, FKBP9, FN1, FOLR1, FOXRED2, FRAS1, FSTL1, FUCA2, GALNS, GALNT1, GALNT10, GAS6, GBA1, GGCX, GGH, GGT7, GLA, GLB1, GLG1, GLMP, GLT8D2, GNPTG, GNS, GOLIM4, GOLM1, GPC1, GRN, GUSB, GXYLT1, HEXA, HEXB, HFE, HLA-C, HPSE, HPX, HS2ST1, HS6ST2, HSP90B1, HSPA13, HSPG2, HYOU1, IFI30, IGF1R, IGF2R, IGFBP3, IGSF10, IGSF3, IGSF8, IL6ST, ITGA1, ITGA11, ITGA2, ITGA3, ITGA5, ITGA6, ITGAV, ITGB1, ITGB4, ITGB5, ITGB8, ITPR1, ITPR3, ITPRIP, JMJD8, KAT6B, KIAA0319L, KIRREL1, L1CAM, LAMA4, LAMA5, LAMB1, LAMB2, LAMC1, LAMP1, LAMP2, LGALS3BP, LGMN, LGR4, LIPA, LMAN2, LMBRD1, LMF2, LNPEP, LOX, LPL, LRP1, LRPAP1, LRRC8A, LTBR, LUM, LY6K, M6PR, MAN2B1, MAN2B2, MBTPS1, MCAM, MCOLN1, MEGF8, MET, MIA3, MICA, MINPP1, MPZL1, MRC2, MRPL44, MSLN, MUC16, MUC19, MYORG, NAGA, NCEH1, NCLN, NCSTN, NEB, NEGR1, NEMP1, NOTCH2, NPC1, NPTN, NRP1, NT5E, NUP210, OGFOD3, OLFM1, OSMR, OSTM1, P3H1, P3H4, P4HA1, P4HA2, PBXIP1, PCSK9, PCYOX1, PFN4, PGAP3, PIEZO1, PIEZO2, PIGN, PIGS, PIGT, PLAUR, PLBD2, PLD3, PLOD1, PLOD2, PLOD3, PLXDC2, PLXNA1, PLXNB2, PLXND1, PODXL, PODXL2, POFUT1, POFUT4, POGLUT1, POGLUT2, POGLUT3, POMGNT2, POMK, POMT1, POMT2, PON2, PPIB, PPIC, PPT1, PPT2, PRCP, PRKCSH, PRSS21, PSAP, PTGFRN, PTGS2, PTK7, PTPRF, PTPRJ, PTPRK, PTPRS, PTTG1IP, PVR, PXDN, QSOX2, RAET1E, RCN1, ROBO1, RPN1, RPN2, SCAP, SCARA3, SCARB2, SEL1L, SEL1L3, SEMA3C, SEMA4B, SERPINE2, SERPINH1, SGCB, SGCE, SGSH, SHISA6, SIL1, SLC12A4, SLC12A6, SLC29A1, SLC39A14, SLC39A6, SLC3A2, SLC44A1, SMOC1, SORL1, SORT1, SPPL2A, SSR1, SSR2, ST3GAL1, STIM1, STS, STT3A, STT3B, SULF2, SUMF2, SUN1, SUN2, SYPL1, TACSTD2, TCEA3, TENM3, TFRC, TGFB1, TGFB2, THBS1, THBS3, THY1, TIMP1, TM2D1, TM2D3, TM9SF3, TMED4, TMED9, TMEM131, TMEM181, TMEM245, TMEM248, TMEM259, TMEM87A, TMEM9, TMX3, TNFRSF1A, TOR1AIP1, TOR1AIP2, TOR1B, TOR2A, TOR3A, TOR4A, TPBG, TPX2, TSPAN3, TTC17, TTYH3, TUSC3, TWSG1, TXNDC11, TXNDC15, UBASH3A, UGGT1, UGGT2, UGT8, VASN, VTN, WFS1, WNT5A, ZFYVE26, ZNF106

Column: 41467_2023_44118_MOESM4_ESM.xlsx-pGlyco_Ac4ManNSe-Genes
Caption: as stable isotope labeling by/with amino acids in cell culture (SILAC)40 and isotope-targeted glycoproteomics (IsoTaG)4**1**  Supplementary Data 1
Genes (388): ABCA2, ACP2, ADAM10, ADAM17, ADAM9, ADGRE2, ADGRG1, ADGRG6, ADGRL2, AGA, AGRN, ALCAM, AMIGO2, ANO6, ANPEP, ANTXR1, APMAP, ARHGAP42, ARSB, ASAH1, ASPH, ATF6, ATF6B, ATL3, ATP1B3, ATP5F1C, ATP6AP1, ATP6V0A2, ATP6V0E1, ATRN, AXL, BCAM, BGN, BMP1, BSCL2, BSG, BST2, BTD, C3, CACHD1, CACNA2D1, CALR, CALU, CD109, CD164, CD44, CD46, CD47, CD55, CD58, CD59, CD63, CD68, CD9, CDC50A, CDCP1, CDH13, CDH2, CEMIP2, CERS2, CERS6, CFAP251, CFH, CGA, CHST12, CHSY3, CLDND1, CLMP, CLN5, CLPTM1, CLPTM1L, CLU, CNPY3, CNTNAP1, COL12A1, COL14A1, COL1A1, COL2A1, COL3A1, COL5A1, COL6A6, COLGALT1, CPA4, CPD, CPE, CREB3L2, CREG1, CRELD2, CRTAP, CTSA, CTSB, CTSC, CTSL, CTSZ, CXADR, CXorf58, CYB5R4, DDX1, DENND5B, DNASE2, DPP7, DPY19L4, DSC2, DSC3, DSG2, ECE1, EDEM3, EDIL3, EFNA5, EFNB2, EGFR, EIF2AK3, EMC1, EMP3, EOGT, EPHA5, ERBB2, ERCC6L2, ERMP1, ERO1A, F2R, F3, FAM234B, FAP, FAS, FAT1, FAT4, FBLN1, FBN1, FBN2, FKBP10, FKBP7, FKBP9, FN1, FOLR1, FOXRED2, FRAS1, FSTL1, FUCA2, GALNS, GALNT1, GBA1, GGCX, GGH, GGT7, GINM1, GLA, GLB1, GLG1, GLMP, GNS, GOLIM4, GPC1, GRIN2A, GRN, GUSB, GXYLT1, HEXA, HLA-C, HPSE, HS2ST1, HSP90B1, HSPA13, HSPA14, HSPG2, HYOU1, ICAM5, IFI30, IGF1R, IGF2R, IGFBP3, IGSF10, IGSF3, IGSF8, IKBIP, IL6ST, ITCH, ITGA1, ITGA11, ITGA2, ITGA3, ITGA5, ITGA6, ITGAV, ITGB1, ITGB5, ITGB8, ITPR1, ITPR3, ITPRIP, JMJD8, KIAA0319L, KIRREL1, L1CAM, LAMA4, LAMA5, LAMB1, LAMC1, LAMP1, LAMP2, LEMD2, LEMD3, LGALS3BP, LGMN, LIPA, LMAN2, LMAN2L, LMF2, LNPEP, LOX, LPL, LRIG1, LRP1, LRPAP1, LTBR, LUM, LY6K, M6PR, MCAM, MCOLN1, MEGF8, MET, MIA3, MICA, MINPP1, MPZL1, MRC2, MRPL44, MYORG, NAGA, NCEH1, NCLN, NCSTN, NEMP1, NEU1, NOTCH2, NPC1, NPTN, NPTX1, NRP1, NT5E, NUP210, OSMR, OSTM1, P3H1, P3H4, P4HA1, P4HA2, PAPPA, PBXIP1, PCDH7, PCSK9, PCYOX1, PIEZO1, PIEZO2, PIGN, PIGS, PIGT, PKD2, PLAUR, PLBD2, PLD3, PLOD1, PLOD2, PLOD3, PLXNB2, PODXL, PODXL2, POFUT1, POGLUT1, POGLUT2, POGLUT3, POMK, POMT1, POMT2, PON2, PPIC, PPT1, PPT2, PRCP, PRKCSH, PRSS21, PSAP, PTDSS2, PTGFRN, PTGS2, PTK7, PTPRJ, PTPRK, PTPRM, PTPRS, PTTG1IP, PVR, PXDN, RCN1, RCN3, RNASET2, ROBO1, RPN1, RPN2, SCARA3, SCARB2, SEL1L, SEL1L3, SEMA3C, SEMA4B, SERPINH1, SHISA6, SIL1, SIRPA, SLC12A4, SLC12A6, SLC29A1, SLC39A14, SLC39A6, SLC3A2, SLC43A3, SLC44A1, SLC44A2, SMOC1, SORL1, SORT1, SPEN, SPPL2A, SSR1, SSR2, ST3GAL1, STIM1, STS, STT3A, STT3B, SULF2, SUMF2, SUN1, SUN2, SYPL1, TACSTD2, TCEA3, TCTN2, TENM2, TENM3, TFPI, TFRC, TGFB1, TGFB2, THBS1, THY1, TIMP1, TINAGL1, TM2D1, TM2D3, TM9SF3, TMED4, TMED9, TMEM106C, TMEM131, TMEM181, TMEM231, TMEM245, TMEM259, TMEM87A, TMEM9, TMX3, TNFRSF1A, TOR1AIP1, TOR1AIP2, TOR1B, TOR2A, TOR4A, TPBG, TPX2, TSPAN3, TTC17, TTYH3, TUSC3, TWSG1, TXNDC15, TXNDC16, UGGT2, UGT8, VASN, VTN, WFS1, WNT5A, YBX1, ZEB1, ZFYVE26, ZNF117
